Paper: PMC11447013 (part 2 of 2)
Gene lists read by software from the paper's tables and supplementary files (Rummagene). Names were converted to human gene symbols, whatever the organism studied; row order is not kept.

Column: deae199_supplementary_table_s7.xlsx-DEG_LC-Unnamed_0; deae199_supplementary_table_s7.xlsx-DEG_LC-gene
Genes (512): A2M, ABCA1, ACTA2, ACTN1, ADA, ADAM12, ADAMTS1, ADAMTS5, ADAMTSL2, ADAMTSL3, ADH1B, AK1, AKR1C2, AKR1C3, ALAS1, ALDH1A3, ALKAL2, AMOTL2, ANGPTL4, ANGPTL5, ANXA1, AOX1, APLP2, APOD, APOE, APOL1, APOL6, AR, ARHGAP10, ARHGAP21, ARL6IP5, ARX, ATF3, ATP1A1, ATP1A2, ATP1B1, ATXN7L3B, B2M, BCL3, BCL6, BEX3, BGN, BICC1, BTF3, BTG2, C11orf96, C1QTNF4, C1R, C1S, C2, C3, C5orf58, C7, CAPN2, CARHSP1, CCDC3, CCDC71L, CCDC80, CCN1, CCN2, CCN5, CCND2, CD34, CD44, CDC42EP3, CDC5L, CDKN1A, CEBPB, CEBPD, CFB, CFD, CHGA, CHRDL1, CIRBP, CLIC2, CLIC3, CLSTN2, CLU, CMIP, CNTN1, COL12A1, COL14A1, COL15A1, COL18A1, COL1A1, COL3A1, COL5A1, COL6A2, COL6A3, COLEC12, CPE, CPM, CRABP2, CREG1, CRIP1, CSF1, CST3, CTSF, CTSK, CXCL14, CXXC5, CYBA, CYBRD1, CYGB, CYP1B1, CYP26B1, CYP27A1, CYP51A1, CYP7B1, DAB2, DBP, DHCR24, DLK1, DNASE1L3, DPEP1, DPT, DUSP1, EBF2, EDF1, EDNRA, EEF1B2, EEF1G, EFEMP1, EGFLAM, EGFR, EGR1, EID1, ELP5, EMILIN2, EMP1, EMP2, ENG, ENTPD2, EPCAM, EPHX1, EPS8, ERRFI1, F3, FAM20C, FBLN1, FBLN2, FBLN5, FBXO17, FBXO21, FCGRT, FGF12, FGF7, FGFR1, FHL1, FLNA, FN1, FOS, FOSB, FOSL2, FRMD6, FRRS1L, FSTL3, FTL, FXYD6, GAMT, GAS6, GGT5, GPNMB, GPX3, GSN, GSTM3, GSTM5, H1-4, H3-3A, H3-3B, H4C3, HEY2, HHIP, HLA-A, HLA-B, HLA-E, HMGB4, HMGCS1, HMGN1, HMGN3, HNRNPA1, HOXD9, HPGD, HSP90AB1, HSPA1A, HSPA1B, HTRA3, ID2, IDI1, IER3, IFI16, IFI27, IFI27L1, IFI44L, IFI6, IFITM1, IFITM2, IFITM3, IGF1, IGF2, IGFBP3, IGFBP4, IGFBP5, IGFBP6, IL1R1, IL32, IL33, IL6ST, INHBA, INMT, INSL3, IRF2BP2, ITM2A, JUNB, KLF4, KRT19, KRT222, KRT24, LAMP1, LARP6, LDHA, LEPR, LGALS1, LGALS3BP, LHFPL6, LHX9, LMO4, LPGAT1, LRP1, LRRC17, LRRC32, LRRN3, LRRTM3, LSAMP, LSP1, LTBP1, LTBP4, LUM, MAGED2, MAMDC2, MAN1A1, MAOB, MAP9, MARCKS, MBP, MCL1, MDK, MEDAG, MEOX2, MEST, MFAP5, MGAT4C, MGP, MMP2, MMP23B, MRAP2, MSMO1, MT-CO1, MT-CO2, MT-CO3, MT-CYB, MT-ND2, MT-ND4, MT1A, MT1E, MT1F, MT1G, MT1M, MT1X, MT2A, MTUS1, MUSK, MVP, MYADM, MYCBP2, MYH11, MYL4, MYL9, MYOF, NACA, NAMPT, NBL1, NCOA1, NCOA7, NDRG2, NEGR1, NEXN, NFIB, NFIX, NGFR, NHERF2, NID1, NLGN4X, NME4, NNMT, NOVA1, NPDC1, NPM1, NPR3, NQO2, NR1D2, NR2F2, NR4A1, NRK, NRP1, NT5E, NTRK2, NUCKS1, NUPR1, OGN, OSMR, OST4, PALLD, PALMD, PAPSS2, PCDH18, PCOLCE, PDGFRL, PDLIM5, PDS5B, PEG10, PEG3, PENK, PHGDH, PHLDA3, PKP2, PLA2G2A, PLAAT4, PLCG2, PLP1, PLPP1, PLPP4, PLPPR4, PLSCR1, PMEL, PODN, POLR2L, PPM1K, PPP1R12B, PPP1R14A, PPP1R15A, PRDX2, PRELP, PREX2, PRICKLE1, PRKAR2B, PRNP, PROK1, PRPS2, PRRX1, PRSS23, PRXL2A, PSAP, PSD3, PTCH2, PTGDS, PTGFR, PTMS, PTN, PWWP3B, RAB17, RAB31, RACK1, RASD1, RBBP7, RBMS3, RHOB, RNASE1, RNASE4, RNF150, RNF151, RO60, RPL10, RPL10A, RPL11, RPL15, RPL17, RPL18, RPL18A, RPL19, RPL24, RPL29, RPL3, RPL30, RPL5, RPL6, RPL7A, RPL8, RPL9, RPS11, RPS13, RPS14, RPS15A, RPS16, RPS18, RPS2, RPS23, RPS24, RPS26, RPS27A, RPS3, RPS3A, RPS4X, RPS4Y1, RPS5, RPS7, RPS8, RPS9, RRAS, RUNX1, RUNX1T1, S100A10, S100A11, S100A4, S100A6, SAMHD1, SAT1, SCARA5, SCD5, SCN7A, SCPEP1, SDC2, SEMA3D, SEMA5A, SEPTIN9, SERINC3, SERPINA3, SERPINE2, SERPINF1, SERPING1, SFRP1, SFRP2, SFRP4, SGCE, SHISA3, SIRAL2, SLC12A2, SLC16A12, SLC2A3, SLC40A1, SLC44A2, SLFN5, SLIT3, SLITRK4, SMARCA1, SMIM14, SMPD3, SNX18, SNX9, SOCS2, SOCS3, SOD2, SOD3, SPATS2L, SPINK2, SPRY1, SPTBN1, SQLE, SQSTM1, SREBF1, SRP14, SRPX, SSPN, SSR2, STAR, STEAP4, STOM, SVEP1, SVIL, SYNGR1, SYT1, TACC1, TAGLN, TANK, TBC1D1, TCEAL7, TFPI, THBD, THBS2, THY1, TIMP1, TIMP2, TIMP3, TJP2, TMEM176A, TMEM176B, TMEM37, TMSB4X, TMT1A, TNFAIP2, TNFRSF1A, TNNT3, TNXB, TPM1, TPP1, TRDN, TRIM8, TRIP10, TUBA1A, TUBB, TUSC3, TXNIP, UPK3BL1, UQCC5, VAT1, VCAN, VIT, ZCCHC24, ZFP36, ZFP36L1, ZMAT3, ZYX

Column: deae199_supplementary_table_s7.xlsx-DEG_PTM-Unnamed_0; deae199_supplementary_table_s7.xlsx-DEG_PTM-gene
Genes (367): A2M, ABI3BP, ABLIM1, ACTA2, ADAMTS1, ADIRF, AK1, ALDH1A2, ALKBH7, ANGPTL1, ANGPTL4, ANKRD7, APH1B, APOD, APOE, AQP5, ARF5, ARHGAP21, ASRGL1, ASS1, ATP5F1D, B2M, BBIP1, BEX3, BOD1L2, BRDT, BST2, C1R, C1S, C5orf58, C7, CALM1, CARHSP1, CATSPERZ, CBLN1, CCDC110, CCDC136, CCDC7, CCN5, CCND1, CCND2, CCT6B, CD151, CD9, CD93, CDC50A, CDKN1A, CDKN3, CEBPD, CETN1, CETN3, CFAP210, CFAP276, CFAP53, CFD, CHGA, CIRBP, CKB, CKS2, CLEC11A, CLGN, CLMP, CLU, CMTM2, CNN1, CNTN1, COL15A1, COL18A1, COL1A1, COL1A2, COL3A1, COL6A3, COLEC11, COX7A2, COX7B2, COXFA4L3, CPM, CPXM2, CREM, CRISP2, CRISPLD2, CSRP2, CXXC5, CYP11A1, CYP26B1, DBF4, DBI, DKKL1, DLK1, DPT, DPYSL3, DRG1, DYDC1, DYNLL1, DYNLRB2, ECRG4, EDNRA, EEF1B2, EID1, EMP1, EMP2, ENAH, ENG, ENTPD2, EPCAM, EPHX1, F10, FBLN1, FBXO21, FBXO32, FERMT2, FHL2, FLRT2, FMC1, FN1, FRRS1L, FTL, FXYD1, FXYD6, GDF15, GGNBP2, GGT5, GKAP1, GLUL, GNA11, GOLGA6L2, GPNMB, GPX4, GTSF1, H2AC1, H2AJ, H2BC1, H3-3A, H4C3, HEY2, HLA-A, HSPA1A, HSPA2, HSPA4L, HSPB6, HTRA3, ID2, IFI16, IFI27, IFI27L1, IFI6, IFITM2, IFITM3, IGF1, IGFBP2, IGFBP4, IGFBP5, IGFBP7, IL32, ING2, INSL3, ITGBL1, ITIH5, ITM2A, ITM2C, ITPK1, IZUMO4, JPT1, KCNB1, KHDRBS3, KLF4, KPNA2, KRABD1, KRT13, KRT17, LAMP1, LCA5L, LDHC, LGALS3, LHX9, LPGAT1, LSAMP, LUM, LYAR, LYPD4, MAGED2, MARCKS, MATN2, MBNL3, MDM2, MGLL, MGP, MGST3, MLF1, MMP2, MMP23B, MSRB3, MT-ATP6, MT-ATP8, MT-CO1, MT-CO2, MT-CO3, MT-CYB, MT-ND1, MT-ND2, MT-ND3, MT-ND4, MT-ND4L, MT-ND5, MT1A, MT1E, MT1X, MT2A, MXD4, MYH11, MYL6, MYLK, MYOCD, MYOZ3, NAMPT, NENF, NET1, NEXN, NISCH, NME4, NNMT, NPC2, NPM1, NQO2, NR2F1, NR4A2, NREP, NT5DC2, NTRK2, ODF2, OSR2, PABPC1, PBK, PCOLCE, PCSK1N, PCYT2, PDCD4, PDE5A, PDGFRL, PDK4, PDLIM2, PDLIM3, PDLIM5, PDXK, PEBP1, PEMT, PENK, PFKP, PFN4, PGRMC1, PHF7, PLAAT1, PLCG2, PLIN2, PLP1, PLPP3, PPM1G, PPP3R2, PRDX2, PRKAR2B, PRM1, PRM2, PSAP, PSMG1, PTMS, PTN, PTRH1, PTTG1, RASD1, RASSF2, RBBP7, REXO5, RNF114, ROPN1, ROPN1B, ROPN1L, RPL10, RPL10A, RPL18, RPL29, RPL39L, RPL5, RPL8, RPS10, RPS14, RPS2, RPS23, RPS26, RPS27A, RPS27L, RPS3A, RPS4X, RPS7, S100A10, S100A4, S100A6, SAMHD1, SCCPDH, SCN7A, SERPINF1, SERPING1, SH3PXD2A, SHCBP1L, SHROOM2, SIRAL2, SLC25A3, SLC40A1, SMC4, SMOC2, SMPD3, SOCS2, SOCS3, SOD2, SPA17, SPARC, SPARCL1, SPATA22, SPATA4, SPATS1, SPATS2L, SPINK2, SPINT2, SQSTM1, SSPN, STAR, STEAP4, SYCE3, TAF10, TBL2, TCEAL2, TCEAL5, TCP10L, TCP11, TEX30, THBS4, THY1, TIMP1, TM4SF1, TMEM225B, TMT1A, TNNC1, TNP1, TPD52L3, TPI1, TPM2, TRDN, TSACC, TSC22D1, TSHZ2, TUBA1A, TUBA3C, TUBA3E, TUBB4B, VAT1, VCAN, VGLL4, WFDC1, YBX1, YBX2, YBX3, YPEL1, ZBTB16, ZFP36, ZMAT3, ZMYND10, ZPBP, ZPBP2

Column: deae199_supplementary_table_s7.xlsx-DEG_M-Unnamed_0; deae199_supplementary_table_s7.xlsx-DEG_M-gene
Genes (484): ABCA6, ACER3, ACSL1, ADGRG6, ADPGK, AGFG1, AK2, AKR1C3, AKT1, AMD1, AP1B1, ARF6, ARL3, ARL8A, ASH1L, ASPM, ATF7IP2, ATP5MC2, ATP6V0C, ATP6V1B2, ATP6V1E1, ATR, AZI2, BCAT1, BLMH, BOD1L2, BRAP, BRD8, BSCL2, BTF3, C12orf75, C1QA, C1QB, C1orf162, C1orf56, C22orf23, C5orf58, C6orf62, CALM3, CALR, CAMSAP2, CAPN11, CAPZA3, CARHSP1, CCDC54, CCDC85B, CCL8, CCND1, CCT6B, CD163, CD180, CD22, CDC42SE1, CDK17, CDS2, CENPU, CETN1, CFAP206, CHCHD1, CHMP6, CIMIP4, CIRBP, CKS2, CLEC7A, CLMN, CLU, CMAS, CMPK2, COX7A2, COXFA4L3, CRAT, CREG1, CST3, CSTF1, CTSB, CTSD, CTSH, CTSL, CXCL8, CYCS, DBP, DDX25, DDX42, DIP2A, DMTF1, DNAJB1, DNAJB11, DOK3, DPY19L2, DUSP1, DYDC1, DYNLRB2, EEF1A1, EEF1B2, EEF1D, EEF1G, EFR3A, EHBP1L1, EHD1, EID1, EIF1, EIF3E, EIF3K, EIF4G1, EIF5B, ELAVL1, ELOB, EMILIN2, EML3, ENPP2, ERO1B, EWSR1, EXOSC9, F10, FABP5, FAM107B, FAM117B, FAM229B, FAU, FCER1A, FKBP1A, FXYD5, GADD45B, GANAB, GASK1B, GCC2, GIT1, GLUL, GMPS, GNS, GPR137, GPR137B, GPX3, GRN, GSG1, GSTM3, GTF2A2, H1-7, H2AJ, HAVCR2, HERPUD2, HIVEP3, HLA-A, HLA-C, HLA-DPA1, HLA-DPB1, HLA-DQA1, HLA-DQB1, HLA-DRA, HLA-DRB1, HLA-DRB5, HLA-E, HNRNPA2B1, HSD17B4, HSF1, HSP90AA1, HSP90B1, HSPA1A, HSPA1B, IER2, IFI44, IFI6, IFITM2, IFITM3, IGF2R, IL13RA1, IL1R2, INSL3, IQCF3, ITM2B, IZUMO4, KGD4, KLHDC10, KLHDC3, KLHDC9, KPNA3, LAMP1, LAP3, LARP1B, LDHC, LGALS3BP, LGMN, LILRB2, LILRB4, LIPA, LRCH1, LYPD4, M6PR, MAN2B1, MAP1LC3A, MAP3K3, MAT2A, MCUB, MDH1B, MED14, MFF, MFHAS1, MFSD1, MGAT4A, MICAL3, MISFA, MKNK1, MLEC, MLF1, MMP9, MPV17, MRPL20, MRPS34, MRPS5, MRRF, MS4A4A, MT-ATP6, MT-CO1, MT-CO2, MT-CO3, MT-ND1, MT-ND2, MT-ND4, MT-ND4L, MT1E, MT2A, MYL12A, MYO9B, NAA20, NAB1, NACA, NADK, NAMPT, NAP1L1, NCKAP1L, NDUFA3, NENF, NOP53, NPM1, NR3C1, NSA2, NT5C2, NUP153, OAS3, OSTM1, OTUD1, P2RY14, P4HB, PALLD, PAPSS1, PARP14, PARP9, PCYT2, PDIA4, PDIA6, PECAM1, PELP1, PFDN5, PHF7, PIK3AP1, PKIB, PLCG2, PLEK, PLP2, PLTP, PMEPA1, PNMA1, POLR2I, PPA1, PPDPF, PPIF, PPM1K, PPP1CC, PPP1R2, PPP1R2C, PPP2R1B, PPP3CC, PPT1, PRM1, PRNP, PROK1, PSAP, PSENEN, PSMC4, PTGDS, PTMA, PURB, PXN, PXYLP1, PYCARD, RAB11B, RAB11FIP5, RAC1, RACK1, RALGPS2, RAN, RAP1GDS1, RAPH1, RBMXL2, RCN2, RETN, RFX4, RGS10, RNASE1, RNASEK, RNF10, ROPN1L, RPL10, RPL10A, RPL11, RPL12, RPL13, RPL13A, RPL14, RPL15, RPL17, RPL18, RPL18A, RPL19, RPL21, RPL22, RPL23, RPL23A, RPL24, RPL26, RPL27, RPL27A, RPL28, RPL29, RPL3, RPL30, RPL32, RPL34, RPL35, RPL35A, RPL36A, RPL37, RPL37A, RPL4, RPL41, RPL5, RPL6, RPL7, RPL7A, RPL8, RPL9, RPLP0, RPLP1, RPLP2, RPS11, RPS12, RPS13, RPS14, RPS15, RPS15A, RPS16, RPS17, RPS18, RPS19, RPS2, RPS20, RPS21, RPS23, RPS24, RPS25, RPS26, RPS27, RPS27A, RPS28, RPS29, RPS3, RPS3A, RPS4X, RPS4Y1, RPS5, RPS6, RPS7, RPS8, RPS9, RPSA, RRAGC, RREB1, RUVBL2, RWDD3, S100A6, S100A9, SAC3D1, SARAF, SCCPDH, SCD, SCN1B, SDCBP, SDHB, SEC11A, SEC23A, SEC24D, SEC61G, SELL, SERPING1, SETD3, SETX, SF1, SGPL1, SHCBP1L, SIRAL2, SLC11A2, SLC1A3, SLC25A33, SMC4, SNRPG, SNX18, SOD2, SPA17, SPACA1, SPACA7, SPATA4, SPDYA, SPG11, SPINK2, SPNS1, SPP1, SPRED1, STAB1, STAM2, STAT5A, STK32C, STMN1, STXBP2, SUMO2, SVIP, SYCE3, TBL2, TCHH, TECPR2, TGFBR1, TKTL2, TLR1, TMBIM6, TMC6, TMED5, TMEM14C, TMEM161B, TMSB4X, TNF, TNFRSF11A, TNFSF13, TOMM20, TPP2, TPT1, TRA2A, TRAM1, TRAPPC2L, TRIM36, TRIM56, TSACC, TTYH3, TUBA1B, TUBA3C, TUBA3E, TUBB4B, TXNDC11, TYMP, UBE2G2, UBE2Q1, UBE2V1, UCHL3, UEVLD, UTS2, VMO1, VMP1, VPS26A, VPS28, WASF2, WASL, WDR26, WDR87, WWP1, YBX3, YWHAE, ZBTB11, ZCCHC9, ZFP36, ZMPSTE24, ZNF512, ZNF626, ZNF770, ZNRF2, ZPBP2, ZWILCH

Column: deae199_supplementary_table_s7.xlsx-DEG_EC-Unnamed_0; deae199_supplementary_table_s7.xlsx-DEG_EC-gene
Genes (821): AAK1, ABCC9, ABCG1, ABI2, ABI3BP, ABLIM1, ACKR1, ACRBP, ACTA2, ACTB, ACTN1, ACTN4, ACTRT2, ACVRL1, ADAM15, ADAMTS1, ADAMTS5, ADAMTS9, ADGRF5, ADGRL4, ADIRF, ADM5, ADRA2B, AFAP1L1, AGBL5, AHNAK2, AHRR, AIF1L, AKR1C1, AKR1C3, AMZ2, ANGPT2, ANKRD29, ANKRD7, ANO1, ANXA4, ANXA5, APH1B, APLN, APOA1, APOD, APOE, AQP1, AQP5, AR, ARGLU1, ARHGAP10, ARHGAP18, ARHGAP42, ARHGDIB, ARHGEF17, ARL4A, ARPC1B, ARPC2, ARPC5, ARRDC3, ASRGL1, ASS1, ATP11C, ATP1A1, ATP1A2, ATP1B3, ATP5F1D, ATP5PO, ATP6AP2, ATXN7L3B, AVPR1A, BACC1, BACE2, BAG3, BAX, BCAM, BCL2L1, BGN, BLOC1S1, BMPR2, BNIP3L, BOD1L2, BRDT, BTNL9, C12orf57, C1orf115, C1orf56, C20orf144, C2CD4B, C5orf58, CA4, CABYR, CALCOCO2, CALD1, CALM1, CALM3, CALML4, CAMK2N1, CAMKK2, CASKIN2, CASP4, CATSPERZ, CAV1, CAV2, CBLN1, CCAR1, CCDC102B, CCDC107, CCDC110, CCDC136, CCDC3, CCDC69, CCDC85B, CCDC88A, CCL14, CCL2, CCN1, CCNA1, CCND1, CCND2, CCNL1, CD248, CD2AP, CD300LG, CD34, CD36, CD44, CD63, CD74, CD81, CD9, CD93, CDC42EP1, CDC42EP3, CDC42EP4, CDH13, CDKN1A, CDKN3, CDS2, CETN1, CETN3, CFAP276, CFB, CFH, CFI, CHCHD10, CHCHD2, CHD3, CHMP2A, CIBAR1, CIMIP6, CIRBP, CISD1, CITED4, CLDN11, CLDN15, CLDN5, CLEC11A, CLIC1, CLTB, CLU, CMIP, CMTM2, COBLL1, COL12A1, COL15A1, COL18A1, COL1A1, COL1A2, COL3A1, COL4A1, COL4A2, COL4A3, COL4A4, COL5A3, COL6A1, COL6A2, COL6A3, COLEC11, COMMD2, COPS9, COX4I2, COX5B, COX7A1, COX7A2, COXFA4L2, COXFA4L3, CPE, CPM, CPXM2, CRIM1, CRIP1, CRIPTO, CRISP2, CSPG4, CSRNP1, CST3, CTDSPL, CTSC, CTSD, CTSH, CTSS, CXCL2, CXCL3, CXXC5, CYBA, CYGB, CYTL1, DAAM2, DDIT4, DGKE, DGKH, DHRS3, DIPK2B, DKK3, DKKL1, DLC1, DMAC1, DRG1, DSG2, DUSP1, DUSP15, DUSP23, DUSP6, DYNLRB2, DYSF, ECM1, ECSCR, EDNRB, EFEMP2, EFHD1, EFNA1, EFNB1, EGFL7, EGLN3, EGR1, EHD4, EID1, ELK3, ELN, EMCN, EMP1, ENPEP, ENTPD1, EPB41L1, EPB41L2, EPHX1, EPS8, ESM1, ETFB, ETS1, ETS2, EVA1B, EXOC3L2, EXT1, EZR, FABP4, FAM107A, FAM13C, FAM162B, FAM229B, FAM241A, FAM81B, FBLN1, FBLN2, FBXO21, FCGRT, FERMT2, FGD5, FGF2, FHL2, FIS1, FJX1, FKBP5, FLNB, FMNL2, FN1, FOS, FOSB, FOSL2, FOXC1, FRMD3, FRZB, FXYD1, FXYD6, FYN, FZD6, GADD45A, GADD45GIP1, GALNT2, GAMT, GAPDH, GAPDHS, GBP4, GFOD1, GGT5, GHR, GJA4, GJC1, GKAP1, GLO1, GMFG, GNAI1, GNAS, GNG11, GPIHBP1, GPM6A, GPRIN3, GSG1, GSTM3, GSTP1, GTF2A2, GTSF1, GUCY1A1, GUCY1A2, GUCY1B1, H1-10, H1-4, H1-7, H2AJ, HAPLN3, HECW2, HES4, HHEX, HIC1, HIF3A, HIGD1B, HIPK3, HLA-C, HLA-DMA, HLA-DOA, HLA-DPA1, HLA-DPB1, HLA-DQA1, HLA-DQA2, HLA-DQB1, HLA-DRA, HLA-DRB1, HLA-DRB5, HMGB1, HMGB4, HP1BP3, HRH1, HSPB1, HTRA1, ICAM1, ID1, ID2, IER3, IFI27L2, IFITM2, IGF2, IGF2R, IGFBP2, IGFBP4, IGFBP5, IGFBP7, IL1R1, IL32, IL33, IL6, IL6ST, ILK, IMPA2, ING2, INMT, INPP4B, INSL3, INTS6, IQGAP2, IQSEC1, IRF2BP2, ISG15, ISYNA1, ITGA1, ITGA5, ITGA7, ITGB1, ITGB4, ITGB5, ITM2A, ITM2C, ITPKB, ITPRID2, IZUMO4, JAM2, JPT1, JUN, JUP, KANK2, KAZN, KCNE4, KCNJ8, KCTD12, KDELR1, KDR, KIF17, KIF5B, KIF5C, KIF9, KLF13, KLF3, KLF4, KLF9, KLHL23, KPNA2, KRABD1, LAMA2, LAMC3, LAYN, LBH, LDB2, LDHB, LDHC, LELP1, LGALS1, LHFPL6, LIMA1, LIMCH1, LPCAT4, LPL, LRATD2, LRG1, LRRC1, LRRC17, LRRC32, LRRC8A, LRTOMT, LRWD1, LXN, LY6E, LYPD4, LYST, LYVE1, MAEL, MAFF, MAGED2, MALL, MAML2, MAN1A1, MAP1B, MAP1LC3A, MAP3K20, MAP3K8, MATN2, MCL1, MCTP1, MECOM, MEF2C, MEOX1, MET, METRN, MFGE8, MGAT1, MGAT4A, MGP, MGST3, MIDN, MINDY2, MISFA, MKNK2, MLF1, MMRN1, MMRN2, MPC2, MPRIP, MPZL2, MRTFB, MSN, MT-CO1, MT-ND4L, MT1E, MT1F, MT1M, MT1X, MT2A, MTHFR, MTMR10, MTPN, MXD4, MXRA7, MYC, MYL9, MYLK, MYO1B, MYO6, MYOF, N4BP1, NAMPT, NCK1, NDRG1, NDRG2, NDUFA12, NDUFB8, NDUFS5, NECAB1, NES, NFIB, NFKBIZ, NHERF2, NME3, NNMT, NOSTRIN, NOTCH3, NOTCH4, NPC2, NPEPPS, NQO1, NR1D1, NR1D2, NR4A2, NRP2, NSUN6, NT5C, NT5DC2, NT5E, NTHL1, NUCKS1, NUPR2, OAZ2, ODF2, OLFM1, OLFML2A, OSBPL1A, PABPC1, PAWR, PBK, PCF11, PDCL, PDGFB, PDGFD, PDGFRB, PDIA5, PDLIM1, PDLIM2, PDLIM5, PDXK, PEAR1, PECAM1, PERP, PFDN1, PGM5, PHB2, PHF7, PHLDB1, PIK3C2A, PKN2, PKP4, PLA2G5, PLCG2, PLEKHO1, PLOD1, PLPP3, PLS3, PLSCR1, PLVAP, PLXDC1, PLXDC2, PMEPA1, PNRC1, PNRC2, POLR2I, POLR2L, PON2, POSTN, PPA1, PPFIBP1, PPM1G, PPP1R12A, PPP1R14A, PPP1R15A, PPP3CA, PPP3R2, PRCP, PRDX2, PRDX5, PRKG1, PRM1, PRM2, PROCA1, PRSS23, PRXL2A, PSMB1, PSMB9, PSME2, PSMG1, PSMG2, PTGDS, PTGES3, PTGIS, PTGS2, PTH1R, PTMA, PTMS, PTPN5, PTPRA, PTPRG, PTTG1, PURA, RAB11B, RAB11FIP5, RAB27A, RAB29, RALA, RALGAPA2, RAMP3, RAN, RAPGEF2, RASAL2, RASL12, RASSF2, RBM7, RBP7, RCN1, RDX, REM1, RERE, REV3L, REX1BD, REXO5, RFLNB, RFTN1, RGL1, RGS5, RHOB, RHOC, RHOU, RIMS1, RIPOR2, RNASEK, RNF114, RNF138, RNH1, ROBO4, ROCK1, ROCK2, ROMO1, ROPN1, ROPN1B, ROPN1L, RPL31, RPL36, RPL37, RPL38, RPL39L, RPL41, RPLP2, RPS10, RPS17, RPS26, RPS29, RRAS, RTF2, S100A6, S1PR1, S1PR3, SCCPDH, SCN7A, SDCBP, SEC14L1, SELE, SELENOH, SELENOM, SELENON, SELP, SEM1, SEMA6A, SEMA6B, SEMA6D, SEPTIN10, SEPTIN11, SEPTIN4, SEPTIN7, SERPINA3, SERPING1, SESN3, SF1, SF3B1, SH3BGRL2, SH3BP4, SH3KBP1, SH3PXD2A, SH3RF1, SH3RF2, SHC1, SHCBP1L, SHE, SIRAL2, SLC25A25, SLC25A3, SLC51A, SLC7A5, SLCO2A1, SLFN5, SLIT3, SMCP, SMTN, SNRPG, SOCS3, SOD2, SORBS2, SPA17, SPACA3, SPACA9, SPARC, SPARCL1, SPATA22, SPATA33, SPATA4, SPINK2, SPP1, SPRY1, SPRY4, SPTBN1, SPTLC2, SQSTM1, SRGN, SRPX, SRRM2, SSBP4, ST8SIA6, STEAP4, STMN1, STOM, SULF2, SYNE1, SYNGR2, SYNPO, TACR1, TAGLN, TAGLN2, TBPL1, TBX2, TBX3, TCF7L1, TCN2, TCP10L, TCP11, TDO2, TEF, TEK, TESC, TFPI, TGFB1I1, TGFBR3, TGM2, THBD, THBS4, THSD7A, THY1, TIAM1, TIMP1, TIMP3, TIPE1, TLE5, TLN1, TM4SF18, TMA7, TMBIM6, TMCO2, TMEM100, TMEM204, TMEM225B, TMEM273, TMEM35B, TMEM88, TMTC1, TNFRSF4, TNFSF12, TNP1, TNS1, TNS3, TNXB, TPM1, TPM2, TPPP2, TPPP3, TRAK2, TRIM36, TSACC, TSC22D1, TSPAN1, TUBA3C, TUBG1, TXN, TXNIP, UACA, UBA2, UBE2N, UBE2S, UBXN1, UGCG, UTRN, VAMP2, VAMP5, VASP, VCAM1, VCF1, VIM, WASF2, WDFY1, WIPF3, WNK1, WNT6, WT1, YBX1, YBX2, YBX3, YWHAB, YWHAH, ZBTB16, ZEB1, ZEB2, ZFP36, ZFYVE21, ZMYND10, ZNF160, ZNF22, ZNF385D, ZNF436, ZNF608, ZNF641, ZNF703, ZNF704, ZPBP

Column: deae199_supplementary_table_s7.xlsx-DEG_SMC-Unnamed_0; deae199_supplementary_table_s7.xlsx-DEG_SMC-gene
Genes (251): A2M, ADAR, ADIRF, AHCTF1, ALKBH7, ANKRD7, APH1B, AQP5, ARL4A, ARMCX2, ARPC5L, ASXL1, ATG3, ATG4A, ATP2B4, ATP5MG, ATRN, AVEN, BAD, BCAS2, BCLAF3, BLZF1, BOD1L2, BOLA1, BRDT, BRI3, BSCL2, BST2, C16orf95, C4orf46, C8orf88, CACNA2D2, CALM1, CAPZA2, CATSPERZ, CAV1, CCDC110, CCDC92, CCNA1, CCT6B, CDC25B, CDC42EP1, CDC50B, CDCA4, CDCA7L, CDK10, CDK2AP2, CDK5, CDKN3, CENPU, CEP131, CETN1, CFAP206, CFAP210, CFAP276, CFAP53, CISH, CKS2, CMTM2, COMMD6, COPRS, COX7A2, CRABP2, CREM, CRIP1, CSRNP1, CST3, CTCF, DBF4, DBF4B, DDX25, DECR2, DESI1, DKKL1, EARS2, EBAG9, EEF1D, EIF2B5, EMP3, EPN2, ETFB, FAM229B, FAM50A, FDX2, FDXR, FEM1B, FMC1, FSIP2, GATB, GKAP1, GLIPR1L2, GNAI2, GSTM3, GTF2A2, H2AC1, H2AJ, H2BC1, H4C3, HMGB4, HSPB1, IFITM3, INSL3, IRS1, IZUMO4, JPT1, KIF9, KPNA2, KRABD1, LDHC, LTBP1, LYAR, MACROH2A1, MICU3, MLF1, MLLT10, MLX, MNS1, MRPL21, MRPL3, MRPS11, MRPS24, MRPS25, MRPS34, MT-ATP6, MT-CO3, MT-ND1, MT-ND2, MT-ND4, MT-ND5, MTA2, MUSTN1, MYL9, MYO19, MZT2A, NACA, NDUFB6, NEDD8, NFX1, NHSL3, NKTR, NME5, NR1D1, NR3C1, NUP214, PCDH18, PCSK7, PERP, PFN4, PGAP2, PHF7, PLEC, PLXNA2, PPFIA1, PPIE, PPP1R14B, PPP1R1A, PPP3R2, PRDM16, PREX1, PRM1, PRM2, PRPF6, PRR16, PSMG1, PTMA, PTTG1, R3HCC1, RAB8A, RAN, REXO5, RGS7BP, RILPL2, ROPN1, ROPN1B, ROPN1L, RPL10, RPL19, RPL21, RPL23, RPL27, RPL28, RPL3, RPL34, RPL37A, RPL39L, RPL8, RPLP1, RPS14, RPS2, RPS21, RPS23, RPS24, RPS27L, RPS3A, RPS6KA3, RRP36, SCP2, SELENOM, SELENOW, SEMA4B, SENP5, SETDB1, SHCBP1L, SIK3, SLC25A3, SMARCA5, SMCHD1, SMOC2, SNU13, SPACA1, SPATA16, SPATA17, SPATA22, SPESP1, SPINK2, SUSD1, SUSD3, SYPL1, TAGLN, TEX30, THUMPD3, TIMD4, TIMM8B, TMEM11, TMEM191C, TMEM225B, TMX1, TNP1, TRAPPC2B, TSACC, TUBA3C, UBE2J2, UBE2S, UPP1, URI1, UTP11, VPS36, WIPF2, YBX1, YBX2, YPEL1, ZBTB10, ZBTB16, ZBTB33, ZC3H14, ZFP36, ZNF282, ZNF562, ZNF778, ZNF841, ZPBP

Column: deae199_supplementary_table_s9.xlsx-SCENIC-LC-Supplementary_Table_S9_List_of_LCs_regulons_obtained_from_the_SCENIC_analysis_related_to_Figure_5
Genes (17): ATF3, BCL3, BCL6, CEBPB, CEBPD, EGR1, FOS, FOSB, FOSL2, HEY2, JUNB, KLF4, MEOX2, NR4A1, RUNX1, SREBF1, TF

Column: deae199_supplementary_table_s9.xlsx-SCENIC-LC-Unnamed_1
Genes (196): A2M, ABCA1, ACTN1, ADAMTS1, ADAMTSL2, ADH1B, ALAS1, AMOTL2, ANGPTL5, ANXA1, AOX1, ATF3, ATP1A1, BCL3, BCL6, BGN, BTG2, C3, C5orf58, C7, CAPN2, CARHSP1, CCDC80, CD44, CDC42EP3, CDKN1A, CEBPB, CEBPD, CFD, CHRDL1, CLIC2, CLSTN2, CLU, CMIP, COLEC12, CRIP1, CST3, CTSK, CXCL14, CXXC5, CYP7B1, DPEP1, DUSP1, EBF2, EFEMP1, EGR1, EMP1, EPHX1, EPS8, ERRFI1, F3, FAM20C, FBLN1, FBLN2, FBLN5, FGF12, FGF7, FGFR1, FHL1, FN1, FOS, FOSB, FOSL2, FRMD6, FSTL3, FTL, GPX3, GSN, HEY2, HPGD, HSPA1A, HSPA1B, ID2, IER3, IFITM3, IGFBP4, IGFBP5, IGFBP6, IL1R1, IL33, IRF2BP2, JUNB, KLF4, KRT19, LARP6, LDHA, LMO4, LRP1, LRRC32, LSP1, MAN1A1, MBP, MCL1, MEOX2, MFAP5, MGP, MRAP2, MT1X, MT2A, MUSK, MVP, MYADM, MYL4, NAMPT, NBL1, NCOA1, NCOA7, NEXN, NFIB, NFIX, NGFR, NLGN4X, NOVA1, NR2F2, NR4A1, NRP1, NTRK2, NUPR1, OSMR, PALLD, PALMD, PCDH18, PDLIM5, PHLDA3, PLA2G2A, PPP1R12B, PPP1R15A, PRELP, PREX2, PRICKLE1, PRNP, PRPS2, PRRX1, PRSS23, PSAP, PTGFR, RAB31, RBMS3, RHOB, RNASE4, RUNX1, RUNX1T1, S100A10, S100A11, S100A4, SAT1, SCARA5, SDC2, SERPINA3, SERPINF1, SERPING1, SFRP1, SFRP2, SHISA3, SIRAL2, SLC16A12, SLC40A1, SLC44A2, SLIT3, SLITRK4, SOCS3, SOD2, SOD3, SPTBN1, SQSTM1, SREBF1, SRPX, STAR, STEAP4, STOM, SVEP1, TACC1, TAGLN, TANK, TFPI, THBD, THBS2, THY1, TIMP2, TIMP3, TJP2, TMEM37, TNFAIP2, TNFRSF1A, TNNT3, TNXB, TPM1, TRIM8, TRIP10, VAT1, VCAN, ZCCHC24, ZFP36, ZFP36L1, ZMAT3, ZYX

Column: deae199_supplementary_table_s10.xlsx-Cellchat_analysis-Unnamed_3
Genes (60): AMH, ANGPT1, ANGPT2, ANGPTL1, ANGPTL4, AREG, BMP8A, BMP8B, C3, CCL14, CCL3, CCL3L1, CORT, CSF1, CX3CL1, CXCL12, EDN1, FGF2, FGF9, GAS6, GDF10, GDF9, GRN, HBEGF, IGF1, IGF2, IL13, IL34, INHBA, INHBB, KITLG, LGALS9, MDK, MIF, NAMPT, NRG1, NRG2, NRG4, NTF3, PDGFA, PDGFB, PDGFD, PGF, POMC, PROS1, PSAP, PTN, RETN, SEMA3C, SEMA3D, SPP1, TGFB1, TNF, TNFSF12, TNFSF4, VEGFB, WNT2, WNT2B, WNT3, WNT6

Column: deae199_supplementary_table_s10.xlsx-Cellchat_analysis-Unnamed_4
Genes (50): ACKR3, ACVR2B, AXL, C3AR1, CAP1, CCR1, CD44, CDH11, CDH5, CSF1R, CX3CR1, CXCR4, EDNRA, EDNRB, EGFR, ERBB4, FGFR1, FGFR2, FGFR3, FLT1, GPR37, IGF1R, IGF2R, IL13RA1, IL13RA2, INSR, KIT, LILRB3, LRP1, MC1R, MERTK, NTRK2, NTRK3, NUCLEOLIN, PDGFRA, PDGFRB, PLXND1, PTPRC, SDC2, SDC3, SDC4, SORT1, SSTR3, TEK, TLR4, TNFRSF12A, TNFRSF1A, TNFRSF1B, TNFRSF4, TYRO3
